Gene lists read by software from the paper's tables and supplementary files (Rummagene). Names were converted to human gene symbols, whatever the organism studied; row order is not kept.

Genes (10): F12 F2 F9 F10 F5 F7 F8 F3 F11 ATP5PF
Column: 1556-276X-5-224.nxml--Formulation; 1556-276X-5-224.pdf-0-Table_1_Composition_of_LNE_formulation; 1556-276X-5-224.pdf-1-Formulation
Caption: in the range of 310–100 nm with a PI value ranging from 0.6 to 0.**2**  Droplet size, polydispersity index (PI) and viscosity of LNE (mean SD,n = 3)F1F2F3F4F5F6F7F8F9F10F11F12F13F14F15F12 (without HPH)

Paper: PMC2894193
